Gene lists read by software from the paper's tables and supplementary files (Rummagene). Names were converted to human gene symbols, whatever the organism studied; row order is not kept.

Genes (2056): NFASC CPLX1 XPNPEP1 DNM3 CCT5 IVD RHOG HSPA5 UBE2N SPCS2 ATP5MG BCR CCDC177 OCIAD1 HNRNPA2B1 EZR BCS1L PSMC1 DLGAP2 SV2A EIF4H AKR1E2 NPEPPS RAB1A SLC6A11 SNRK CDC42BPA PLAA TOMM20 NIPSNAP2 BPNT2 MTHFD1L TRIM3 LXN PFN2 ADGRB1 SHANK2 VAT1L MVP MRPS22 CA4 DLG3 KLC1 NEFL CRAT CNNM1 NAPA MCCC2 NDUFB10 TSN MRPS35 PDHX RPL18A ADCY9 FABP7 NSUN2 NDUFS7 SPOCK2 LNPEP DNAJB6 HSD17B11 CCDC51 LRP4 MPI H2AJ GLUL CYCS FAM3C SLC4A10 NDUFA7 CBR1 TMEM63C PRDX1 DCTN3 PEBP1 MARK4 GNA12 SPARC TF CDH20 AKAP7 DMD NECTIN1 GRIN2A PGM2L1 SV2C FBXL20 ACO1 STX1A CDC42BPB ATP6V0A1 PPA2 HSPE1 GABRA5 OMP EPS15 SERPINH1 PRKCE KCTD12 FAM131B KIF14 DCTN2 DLD DAAM1 UBE3A CNTN2 GAPDH PCK2 CCT4 ABR TIGAR NAXD CPT1A KHSRP CDH2 FNBP1L UPF1 DPYSL2 SND1 SRGAP3 ELMOD1 SLC32A1 KIF5B INPP1 ARHGEF10 SIRT5 CLIP1 GLG1 MOG PSD3 STAM CNTRL RABEP1 TMED10 PCLO MBP MRPL52 STRN3 FAIM2 ACSL5 DNAJC11 TPT1 MAP1S SYT7 CHL1 MAT2A USP14 ALDH3A2 ATP5F1D ITGB1 ARHGAP21 RYR1 MIA3 EIF2A EEF1D GRM1 CMPK1 KIF5A SNX27 MTIF2 FRMD5 SLC25A22 PRDX2 VAT1 GABRB2 SLC25A3 ABLIM1 HINT2 FKBP4 ADPRH LRP1B RPL13 HYOU1 SNAP91 PRKAR1B NET1 SRI PPP2R5A CSRP1 RNF214 SFXN5 GRID1 GPRIN1 CPT1C MDH1 PCBP2 CLMN EIF3I PPP2R5E GNAQ KIF2A FBXO41 EPN2 PCP4 FAU MYH9 SCFD1 SYP RPS28 EPRS1 HSPA2 LAP3 CLASP2 RAB5C OGFR NCAM2 SPTAN1 CACNA2D1 LANCL1 PDCD5 RYR2 EIF5A PLCB3 CDKL5 ABI1 SLC6A1 RAP1B KCNA2 ETFB VDAC2 RPL39 CAP1 TPP2 SRCIN1 HSPA12A DNAJA3 ISCU PTPRZ1 GRM5 DARS2 ARHGEF7 PC CNRIP1 MESD GET3 CTNND1 RYR3 CDH13 COPE ACSF2 CKAP4 DMTN TTN DHODH CSNK2A1 TSLIG3A GCLM PTN DTNA REEP5 LRRC8A SNX6 ECSIT RAB39B ATP1A2 VAPA FAM81A SLC4A4 NPTXR AGAP2 ADH5 GRIN2B SHISA9 APOE MTFR1L PAICS RPL3 COTL1 EDF1 LMNB2 SIPA1L1 GLTP DYNLL1 CAMK2A COMMD6 CDC37 RAB8B ECI1 GFM1 PDE2A HSD17B10 PLEC SMAP1 RPL21 CISD2 CORO1C ASS1 SEC22B SDHA WARS1 SNTA1 FKBP1B ACTN2 TOMM70 CNPY2 GOLGA3 FGFR1OP2 RPS5 NAXE FKBP5 SLC25A12 CEND1 PDIA4 PGAM1 MTCH2 KAZN RIMS1 MICU3 ALDOC CKB LRFN5 ALDH7A1 CLDN11 TRAPPC2L EPB41L3 PACS1 PDIA6 YWHAQ OSBPL1A SLC8A2 ACTR2 PVALB ATP2C1 NLRX1 FARSA PRKACA STOML2 TNIK AIFM1 MPP1 CDC50A RANBP9 BROX TM9SF4 ECH1 CYC1 BDH1 CSPG5 SYNGAP1 SHOC2 UQCR10 CARS1 SLC2A1 ALDH1A1 HACL1 COA7 SCAI TOMM34 MATR3 CD9 TIMM10 ATP1A1 STIP1 PMFBP1 PFAS LEMD3 TAX1BP1 PRKCG ADD1 UBA5 CPAP FRRS1L ABCE1 KRT82 NTNG2 STX18 CADPS2 ANXA2 NEFH PTPN23 RFTN2 GJB6 RPL32 PFDN5 GRM3 L1CAM ANXA11 SPRED1 ACAT2 TTBK1 TSFM DNAJB11 MYL6 DOCK10 TMCO1 ASPH PPME1 CDK5 TAOK3 NEBL SLC43A2 FIS1 SLC8A1 SEPTIN8 AK4 LRRFIP2 PNKD ENO2 GRM4 AHCYL2 GNB1 CHMP4B IQSEC3 APPL1 PDIA3 GPRIN3 EBAG9 RPL36 RANBP1 PSMD12 ZWINT EEF1B2 ATP9A TPM3 EML1 PPP1R21 RASAL1 VPS13C NEFM CSTB ANXA3 KCNQ2 PTK7 NAP1L4 ATP5PD GNPAT GALNT2 KIAA1217 SH3GL2 VPS11 TFAM PYGB EXOC2 UBE2M FLOT2 NDUFAF2 CFAP298 PAFAH1B1 GRID2 INF2 LNPK STK24 DAB2IP RALGAPA1 TENM2 DNAJC7 STX12 CAMSAP2 HPCA GRIN1 SCG2 BTF3L4 MAP7D2 OGA RAC1 PGRMC2 CDC42 ACSS1 ARPC1A BEGAIN ATP5PF PLXNA4 SURF4 CDK16 FLNA PDXK ETFA KCNJ3 ADCYAP1R1 ABCB8 MRPL12 RGS7 EPHA4 MANF PIN1 ASAH1 TTC9 TAOK1 RPS25 WDR37 AP1B1 LRRK1 ECI2 HOMER1 CORO2A STMN2 ATP6AP1 ARPIN CNTNAP2 TUBA4A GOT2 YKT6 IQSEC2 SAFB HINT1 CCDC92 GOLM2 ZC2HC1A SACS CLTA IDI1 LANCL2 PCMT1 OMG DDB1 EML4 MON1B ATP5F1C MAP1LC3A ACO2 UQCRC1 ANKS1B ESD UBE2J1 CPT2 NOMO1 SORBS1 UQCRFS1 DRG1 TJP1 BRD2 AFDN GJA1 FGFR1 ATP8A2 GDAP1L1 LETM1 PHYHIPL ACTN1 DHRS7B TTYH3 USP8 TAOK2 NDEL1 DNAJA2 ADAM22 FH ROBO2 WNK1 PITPNA HCN1 WDR82 ARRB1 PSMA4 FAM120A EXD2 COL17A1 ANKFY1 RAB6B UBA2 AP2A1 PRDX6 SYT12 RAB21 KIT SLC35F1 UCHL3 DNAJC5 BCKDK SDCBP PUM1 PLS3 CELF2 GABRA2 DDHD1 RAB18 MMAA ARMCX3 GNB2 AGAP3 HSPA8 RPS21 ATP1A3 GAD1 GABRA1 NRXN3 CPOX SFPQ ARSB DLGAP4 RAB11A MTX1 PPP5C ATP6V1A TUFM IARS1 ATL2 MAGI3 PTPMT1 PTPRN2 PFDN2 CISD1 SCAMP2 AP2B1 EPB41L1 RTN4 ACSS2 ARHGAP5 SYN1 ABCA2 UFL1 LGMN NUMBL MAP3K7 GPS1 H1-2 DLG2 ADK PANX2 NAAA IGF1R CACNA1E ATP8A1 IMMT NCAM1 HPCAL4 DGKQ TLN2 RPS4X WDFY3 ATP5PB ANK3 EEF1A1 SPTA1 PNPLA8 TSG101 BMPR2 ANO8 SEC31A DHRS4 SVIP SLC25A1 RALA RAB3B ATP2A2 H2AC12 CALR CFL2 FKBP8 RBX1 TLN1 VTA1 MRPL1 MICAL3 AKR1B1 NDUFB6 RPS12 CCDC88A FRMD4A ATP5IF1 MYO1D GRIA1 PYGM PRDX3 LMTK2 PRKACB PDAP1 ATP5PO RTN3 SYNE1 CBR4 MAP2K1 HEXB SNX3 CPE SIK3 GRID2IP ACOT7 OAT ARPC5 PTPRD CPNE3 TCP1 BCAP31 CCT8 WASHC4 COPS3 GSPT1 HK1 ATP1B1 FER BMPR1B DNAJB14 GRIPAP1 PSMC4 BECN1 EPB41L2 ATP6V1G1 PREX2 CLTC HNRNPA3 PYCR2 RPL27 CPLX2 KCNB2 NDUFB4 VDAC1 SIRPA SEMA4A SH3KBP1 RPLP2 ABCB7 DOCK7 MAPRE3 HSP90AB1 ADGRL1 SLC25A25 HSP90B1 KTN1 S1PR1 VIM MLEC TBC1D24 MCU GLS2 ARPC4 SNTB1 ALS2 RALBP1 CYB5R1 COX5B GSS M6PR DYNC1I1 BIN1 ENO1 ICMT GDPD1 SPTB RPL11 RPL35 RPL10 EMC3 COX6B1 GPD2 ALDH1L1 PRKAR1A ATP1B3 ADSS1 ITPR1 ME3 TMEFF2 PSMD8 SNCB IGBP1 CUL1 SNX2 PRKCD RHOF SCG5 ACSL1 ABCC5 ARHGEF12 OSBP CORO1A BPHL FLII PALM MAP1A LSM14B ABLIM2 GGPS1 ARPC3 TMEM11 AK2 RPL15 TENM4 ATP6V1F ERP29 AP3D1 RGS7BP PSMA2 MARK3 IPO9 DPYSL3 CAMSAP3 NBEA TIPE3 ROCK2 GPX4 EMC8 UGGT1 CMAS COX4I1 KIF21B PPID ACADL BRSK1 CACNG2 DBI CDH8 CCDC93 NSF MOBP RINT1 CSNK1A1 ACACA HIBCH CNTN3 KCNH5 CCDC136 SH3GLB1 LIN7C ACADVL CEP290 CYFIP1 CADM4 HEPH MAP1B AGPAT3 HSPH1 COX7A2L PNPO KCNMA1 SPECC1L CCT6A WDR13 SMPD3 MAP2K2 ILDR2 MAPK10 VPS50 CSNK2A2 DNM1 PTPRE RMND1 ARHGDIA SNX5 NDUFA8 LRFN2 FUS AP3M2 OLFM1 KIF1A SLC4A8 SORCS2 PTPN11 UBR4 RPL5 LAMP1 ERLIN2 DCTN1 PSMB4 DCPH1 ARL6IP5 DLST FHL1 VPS26B ABHD6 BCAS1 DLG1 DDX1 DGKE PPM1E EHD3 GLUD1 NLGN2 NRP1 KRT17 RIMS2 RAPGEF4 NT5DC3 GOT1 IARS2 PRRC2A SCAMP1 PSME1 SCN1B RPL12 TTC1 TRIM2 TIMM9 CAMK1D CARMIL2 NXPH1 ATP5F1B DYNLL2 RDH11 HEPACAM HACE1 NPTN PTGES2 SNF8 SRC DNAJB1 ATG3 GANAB NTNG1 PPP6C NPM1 RPS15A ENSA GNG13 GRM7 MAP6 HADH PSMC3 ATP6AP2 MYDGF RRBP1 JPH3 RPL13A TMSB4X SYNPO FCHSD2 CDH11 GNAZ RPS19 NLGN1 DNAJA4 GMPPA SLC25A5 ACTR1B CLYBL PPP1R14A GALNT17 GABBR1 ACAT1 FUNDC2 MTARC2 RELN NARS1 RAB14 CETN2 MARCKS SLC16A1 DCLK1 PAN3 MTCL3 VCPIP1 GNAS PLGRKT HADHB RHOB RPS15 PSMD2 HYCC2 MAP2K4 PTK2B SPG7 CHCHD6 BRAF DDC SHTN1 MTOR LUZP1 RPS9 COX7A2 CYP46A1 FIBCD1 FNBP1 COX6C TANC1 RPL6 PIK3CB ABCC1 MAPRE2 WBP2 SGTA RIMBP2 AP1M1 UGP2 PRDX5 EIF3B MPRIP CNNM3 IDE IL1RAPL1 NDUFAF6 TBC1D10B ALG2 PPIB SORT1 SEMA4D NSFL1C CC2D1A CHCHD3 NDUFAF4 NOS1 UBE2V2 FKBP2 CHMP2A GRPEL1 MAK ATRN CLU PHACTR1 TMEM35A FRMD8 CYB5R3 ABHD12 DYRK1A CCDC47 CMIP SBDS STT3B DNAJB4 GCC2 SCRN3 RAN OTUB1 CAP2 GRIA2 RPL30 RPS13 RBSN CTNNA1 CLCN6 MAPK3 DPH1 MRAS MADD UNC13A NISCH CPNE2 TOMM5 PALMD EFHD2 PTEN CSNK1G3 LDHB HOOK3 DNAJC10 SYNJ1 HOMER3 UCHL5 GGA1 PTMS SHISA6 HSD17B12 RAP1GAP B3GALT6 HDLBP CACYBP NTRK2 YWHAE RPS23 SGTB NDUFA9 RPL31 PPIA RPS18 STX5 LSM12 MTX2 NDUFB9 TNFRSF21 LMNB1 EEF2 ACSL4 MAOA SST ISLR2 SLC7A14 PDHA1 AMER2 ROBO1 MSN MGST1 TIMM22 PLPPR4 B4GAT1 NAPB ELMO2 NAMPT LMAN1 MRPS18B SET PLCB1 NHERF1 HADHA EMC7 IGSF8 RPS14 HOMER2 CDH12 CHORDC1 THSD7A CLIP2 ATP2B1 GRHPR PRODH UQCRQ SAT2 PPP2R2A RPL4 WFS1 PRXL2A VAPB PPP2R1A SDHB TPD52 PRKAR2B SH3GL1 TUBG1 DNAJC19 DSTN LRRC7 IGSF3 INSR NYAP2 VSNL1 MBOAT7 USO1 NDUFA2 GABRB1 ARHGAP35 MYO5A CPEB3 SPECC1 SOD2 HIP1R DST ATP5F1A ARHGAP32 EEF1G SLC1A2 RPS6 MPP2 ALCAM MICU1 HDHD2 CROCC PLXNB1 COPS2 ANP32A STK39 AGPAT5 TBCB TMEM94 DLG4 ATP5ME FMN2 HSD17B4 ASPA NTRK3 BZW1 MCUB RPL34 TCEA1 KRT18 DNAJA1 TOLLIP KCND2 EFNB2 RAB23 RPL24 RABGAP1 AQP4 CUL5 CUL2 SLMAP SOD1 PRKCB GOLGA5 SMIM12 RAD23B RPN1 CRYL1 MINK1 YTHDF1 DOCK9 RPL35A PFKFB2 TCEAL3 IMPA1 SMPDL3B DHX36 VPS29 NAPG CRACD CALB2 NDUFS3 ARVCF SYNCRIP EEA1 WDR48 ANXA5 INPP4A SLK GNB5 ITSN1 CYB5A PIK3R1 PURB TDRKH SLC12A2 DLGAP1 IDH1 TPI1 RAB11FIP2 H1-4 WNK2 RAB10 SCN2A FDX1 GAS7 LRP1 ICAM5 KCNAB2 MYO18A MARK2 MRPL39 GPAT4 ALDH2 SCCPDH DLAT CA10 FKBP1A RPL18 AARS1 PLXNB2 ITGAM SLC1A3 GNAO1 TRAF3 PTGDS EPS15L1 ATP5MJ NUDT19 HSPA9 MAP2K6 PPP3CA MRPS27 ALDOA ARFGAP1 OGFRL1 TIMM44 TUBB2A NAA35 PEA15 PRICKLE2 PTP4A2 TMX2 LASP1 DBN1 ATOX1 DHX9 ASPSCR1 RPL10A YWHAZ FLOT1 VCAN ALDH5A1 SCFD2 CASK GDAP1 PGRMC1 SEPTIN4 MAST1 PAK1 PTPRF GPD1L HSP90AA1 ALDH4A1 CBR3 ARPC2 EIF4G3 GFER ATP6V1D CALU DDX17 VCL UBA52 RPS26 INPP4B ALDH18A1 YES1 TJP2 OPA1 CYTH2 NDUFS1 ACSL6 GABARAPL1 ADCY1 MCCC1 UQCRH ACTBL2 ACP1 OLA1 CACNA1C STXBP1 PLXND1 RPS3A ALB HNRNPA1 SPRYD4 NIT2 GABARAPL2 COXFA4 GSTM1 ACLY AGRN PHF24 SUGT1 ARFGEF2 TECR STX1B QDPR VDAC3 LZTS1 EIF3E PDP1 RDX ACP2 COQ3 SDF2 CACNG8 EXOC8 NDUFV2 EFR3B TRAPPC11 SUCLA2 GRIA3 ST13 TENM3 RAB12 NDUFB5 SHANK1 H1-0 NLN CACNA1A CADPS MAPT EIF4G1 FASN RPL19 TNC VPS13A CRYAB TMCC1 DTD1 NTM MAP7D1 TMX4 RUFY3 HAPLN1 PRKAR2A MRPL38 ANXA6 TMOD2 IQSEC1 GABBR2 KALRN AK1 MFN2 RPL10L MRPS7 CRMP1 SEPTIN3 TXNDC5 RPS27 MAP3K4 PSMC5 MT-CYB PKM SLC25A19 COX7B SCP2 CPD GMPS TBCA ATP6V1C1 GNAL ARHGEF2 AAK1 LONP1 HUWE1 CAPZA2 LRRC57 C1QBP CRYZL1 ERP44 TMCC2 SPARCL1 MAP2 PFKM EHD1 MMP17 TXNDC12 NDUFS4 PNPT1 GSN RPL36A YWHAB HMGB1 JAKMIP1 DHX29 PRPS1 GATB CCT2 RPS11 ANGPTL1 ATP1A4 PEPD TUBA1A PACSIN3 TPM1 DECR1 WASF2 ACTB HNRNPU SEPTIN6 PACSIN1 KCNJ10 HNRNPC RPL37A NUCB1 PPM1A ZDHHC17 SEC11C TM9SF2 CAPZB RPS10 BCAT1 PRMT5 RPL8 FABP3 ACSBG1 GPC1 PLCL2 NF1 NONO RPL23 VPS35 CERS6 ATP5F1E NCLN GRK3 VPS53 PFKL PPP2CA HTRA1 GAPVD1 SEPTIN11 LRPPRC MRPL18 SEPTIN7 PHB2 FABP5 PRKCA ABCA7 TRIM9 CIT GDI2 ATXN2 PADI2 STMN3 PPP3R1 UBE2D3 NRXN1 PSMD14 POR ITGB5 NAE1 PCYOX1 IDH3G MRRF MYH14 HNMT IDH2 S100A13 RASGRF1 PHGDH ACOT13 NAA10 DOCK4 AP3B2 APMAP SEC61B EIF5 RPS24 RPL29 STRIP2 ARL8B ACSF3 EXOG HACD3 MYH11 SYN2 HPCAL1 DSP CCNY UEVLD ATP2B2 SEMA6B WDR7 CLUH LRPAP1 ADD3 CHMP6 MOGS FAHD1 ATP6V1G2 MTMR1 KIAA0513 ATP11C RACK1 MYH10 HNRNPD NEO1 TRPV2 CCDC6 SUPV3L1 ACSL3 AMOT EPS8 ME1 LMTK3 AUH PFDN6 C2CD2L MACROD1 NDUFS2 CLSTN1 CNN3 NDUFC2 NAP1L1 PRRC2C RAB3A ATP5MF HMGCL RMDN3 MOB4 TIPRL SPTBN1 PPIL1 NDUFA12 EGFR KIF3A GCSH GART FKBP15 IMPACT PHB1 MYL3 FMR1 CAPN7 DGLUCY GIT1 NDUFB7 CRYZ CTNNA2 RPH3A MIX23 TMPO ERC2 GGCT RAB31 LMNA GUK1 PGP MARCHF5 MYO1C STMN1 MAGI2 LZTFL1 SERAC1 ABL2 GPM6A KCNN2 RUSC2 COPS5 NME1 PHKB DCUN1D1 RTCB HNRNPK ZMPSTE24 CPNE6 PFKP TNR PSMA1 GLO1 SYT2 NRP2 SNX4 SSR3 HPRT1 DYNC1H1 RHOT1 MIMS1 CADM2 AK3 LDHA DYNC1LI1 UBXN4 PHYHIP EXOC6B RPL28 SCAMP3 SLC30A9 CYB5B DNAJB5 RPS16 EMC1 FMNL2 YWHAH NLGN3 GNA11 NDUFV1 NDUFV3 PGK1 MTHFD1 CD34 RPL26 PPP1R9B VLDLR CAPNS1 SH3PXD2A WDR1 CEP170 PSMA3 P4HB AMPH STX16 GNAI1 TNS3 EXOC3 AFG3L2 PRKCSH DDX5 ANK2 FRY EEF1A2 FN3KRP ACTR3B TMEM63B LRRC59 KIRREL3 CLTB ATP2B4 CNTN1 GDPD5 MAP4 EIF3H C1QA ARHGEF6 CACNA2D2 PLXNA1 CAPRIN1 PLA2G7 CNKSR2 RPL27A USP9X RPL17 CLIC4 CHGB GET4 EFNB1 AHCYL1 NPR2 PREX1 ABAT ADD2 NDUFA5 ACADSB ATAD1 CORO2B ARHGAP17 CSMD1 TRAP1 DNAJB2 GSTK1 VAMP1 SLC25A18 CYRIB VPS26A HSPA4 TPPP3 L2HGDH ATP13A1 RTRAF CFL1 CYTH1 GAP43 RPS2 CACNB3 ANK1 CYFIP2 AKT3 FKBP3 NIPSNAP1 PLXNC1 NDUFA13 DNAJC3 GNA13 ACYP1 TAGLN3 CUL3 FAM162A ADAM10 PDCD6IP RTN1 CTTN ERLIN1 HMGCS1 PSAT1 PICALM ANXA7 SERPINB6 LIN7B UBE2V1 FARP1 GPC5 PAG1 KSR1 COX5A TRIO ATXN2L NDUFA10 RAB3GAP2 YWHAG PABPC1 AP2A2 EIF3A NAP1L5 PPA1 APLP2 COMMD1 SMS BLTP1 PPIF NUDC ATE1 ATP6V1B2 SORBS2 RABGEF1 HSPA1A ABCF3 HSPD1 CTTNBP2 TSLIG3B NDUFA6 CD47 LYPLA2 NECAP1 KDM5B GATD3 TPPP TALDO1 EXOC1 ATL1 MCUR1 TMEM109 VPS45 STRN GK CAMK2B NCEH1 DBNL EPN1 RELL1 PSMB1 DDAH1 SYT1 PIK3R4 FADS2 CAND1 SPHKAP GDI1 FYN YARS2 NCKAP1 ECHS1 OPA3 PGAM5 MRPL28 EPM2AIP1 NDUFB3 SNX14 NRCAM PPT1 NRGN BASP1 PSPC1 CSNK1G1 PDCD10 SH3GLB2 ATP6V1H OCLN PSMC6 CAT RAB34 CS YARS1 DPP6 SLC27A4 KHDRBS1 GSK3A MOSPD2 RPL14 CORO1B VARS1 WIPF3 MPP3 COQ8A RPS8 COQ9 RNMT EIF4B MRPL53 GPC4 PSMD7 AKR7A2 HNRNPA0 BTBD8 LRRTM2 VPS28 PCCA MACF1 LRRFIP1 KIF21A OGT MTDH ITGA3 MAOB CBS DMWD PDPK1 MAPRE1 TENM1 SERBP1 INA PPP1R16A AP1G1 MIEF1 RPL22 CSNK2B RPS6KA1 GOLPH3 GLS ALDH1B1 ATL3 PEX5L CNTNAP4 CACNA2D3 DAP3 ISCA1 APP PSMD3 APOO DENND1A CASKIN1 KCTD4 CX3CL1 OCIAD2 CADM3 SKP1 PPFIA2 FUT8 AP2M1 CTNND2 CHP1 PIP4K2A CNTNAP1 CACNA1B PACSIN2 DDAH2 DCTN6 HAGH SIRT2 GPRASP2 CBL GRIA4 SMC3 RAB11FIP5 PPFIA3 MDH2 HEATR5B NDUFB11 OGDH MYLK RPL23A DGKZ PTPRJ RBMX ELFN2 AKAP5 TXN2 SCN4B NDUFAB1 KIF5C ZNF365 AKAP9 EPB41 PTPRG DNM1L PGM1 ARHGAP26 HSPA4L BAIAP2 ASRGL1 DNAJC6 CUX1 PA2G4 EMC2 CHRM1 HACL2 NAV3 SLC3A2 DMXL2 ITPKA CCDC127 OSBPL8 RPS20 FARSB PIP4K2B LSAMP HNRNPM ITPR2 LACTB MIA2 PIP5K1C THOP1 GPR158 CNTN4 FMNL1 TKT ATP6V1E1 BANF1 ATP6V0D1 DGKB VPS18 SEPTIN9 ACTR3 RPL7A IDH3A CKAP5 DAPK3 SBF1 SNAP25 UBE2L3 GPHN EML6 SLC25A4 KCNC2 UCHL1 RIDA OXR1 FAM171A2 AKR1A1 GFAP LIN7A UBA1 TARS1 GPM6B SEC14L2 ACOX1 BCAP29 CACNB4 PSMA7 PREB ANKRD46 EIPR1 AGAP1 CNOT3 FSCN1 LIMD2 ITGA6 DPP10 CAMKV ACAD9 GAK PPP1CA ARL6IP1 PTPRT HIP1 CNP SHANK3 RPS7 GPI MINPP1 NDUFS6 CDH6 BSN STIM1 SEPTIN5 PLP1 NPTX1 MTMR2 RO60 CCT7 CAMK2D ZER1 APOOL AGO2 ITPA IQGAP2 MYO6 EXOC4 RAPGEF2 PSMB2 CHMP1A SLC12A5 CANX TMEFF1 PIN4 RAB3GAP1 OXCT1 GPD1 PPP1R7 BCAS3 SLIRP CYRIA SLC25A11 PIK3C2A HSD11B1 FEN1 CAPN5 IGF2R EXOC7 CROT SRGAP2 MAN1B1 ATIC CLCN3 NDUFS5 ADAM23 DPYSL4 CACNB1 PITPNM1 STXBP5 UBXN6 SNCA SLC39A7 APC AGFG1 FSD1 PALM2AKAP2 PGLS CLPP MRPL58 DAG1 GRM2 HECTD1 SUCLG1 UQCRB GPT2 EIF3D CALB1 PURA UQCRC2 ATP1B2 KCTD8 DNM2 PPP1R16B VCP ERC1 UBAP2L USP5 ACTR10 CCT3 HMOX2 ITGAV HGS
Column: aax5783_Table_S1A_to_S1C.xlsx-Table_S1A-Unnamed_26
Caption: Table S1A

Genes (2124): CAMSAP2 DCTN6 DIAPH2 NT5DC3 APOOL CNTN1 PDPK1 ADD3 PRDX2 DCTN1 ACACA SPG7 HINT1 ROCK1 RAD23B LRPAP1 GDPD1 UBE3A CORO2A PSIP1 PSPC1 MRPS24 CBR4 CLPP CCT8 GPC4 SRI TMSB4X CCDC92 EFNB1 PTPRN2 AK3 BCAS3 MYLK ELMO2 VPS8 RIMBP2 VAT1 CCDC136 RAB3A PSMA5 PSMC6 WNK1 RPS15A NUDT19 VARS1 DDX5 PADI2 DHODH COX6B1 NAMPT CSRP1 LSAMP ALDH3A2 GNG2 TRIM9 SEPTIN6 GPC1 NRXN1 VAT1L GRM1 SH3GLB2 CLTB INPP5F SLC4A8 ATP2B1 SRP19 WIPF3 CACNA2D3 RBSN PFKFB2 APLP2 VAMP1 DPP10 BTBD8 GOT1 PFKP MAP2K1 USP5 UBE2V1 YARS2 ITGA3 PLCL2 ATP5MF PACSIN2 NTM GNB5 PLXND1 SLC3A2 DNM3 MAP2K6 PTPRE SYP FDX1 AAK1 GAPDH RPL7A RPL17 C2CD2L VPS26B RPL10L GPM6B SLC7A5 PPP1R7 CACYBP SPARCL1 SST AUH RPL36A SGTB RAB3C PAK3 NEFH AGRN TMED4 RMDN3 AARS1 VCPIP1 RPS2 CSMD1 TMEM63C ALDH1L1 CEND1 GPD2 GABRA2 RPS16 GSTM1 UBA52 AP2A2 MIA2 TAMM41 EIF3L GSS ACYP1 TRAF3 RPL9 MYH9 CNTN4 TCEAL3 RAB1A KCNIP2 KLC4 RIT2 DDRGK1 CHMP5 GOLGA5 FKBP2 KCNMA1 VPS13C SMC4 CISD1 HECW2 TNC PVALB CYRIA SNTB1 ICMT SMS CNKSR2 FMNL2 RAB10 ARHGEF2 DNAJA4 DNAJA1 RAD23A PPP2CA GALNT17 DNAJA3 NDUFS5 HPCAL1 CAPN5 TPM4 MICAL3 SH3GL2 CCT6A ANXA6 FABP7 GNG7 ACADSB GPM6A MYO9A MMAA UBE2M BROX PLCB1 PTGDS GLS ADCY1 RPL21 FEZ1 CACNB3 MRPL18 IGF2R RPL5 RINT1 KIAA1217 SYN2 SLC39A7 HIBCH AFDN GATD3 GFAP XRN1 IGF1R EEF1A2 CCT5 RTCB AKT3 GLTP DNAJC7 ACO2 MOGS PAK5 ATOX1 NLN VDAC3 PAN3 ATP5MK S1PR1 RAB11FIP2 IVD ADD1 GPD1 CCT4 GLG1 SYN1 SORBS2 CNTNAP4 VPS50 REEP5 HIP1 KCTD8 UBR4 SYT7 ARL6IP5 GNG4 COPS5 KCNQ2 RAB3GAP2 YWHAQ HAGH SHANK2 GNG5 PSMD7 CNRIP1 CEP170 MAP1LC3A ATP1A2 SLC12A2 CA10 SLC17A7 PTPRD SFXN5 PRKCE TIMM9 TRIM31 ANK3 SEPTIN4 CLU PCBP2 PDHA1 ATP5F1E OBSCN GNA11 NDUFAF6 FLNA MOB4 IMPACT DHRS7B SNCB GPRIN3 ATP6V1G2 OSBPL11 LRPPRC FLOT1 TMPO NPEPPS CBR1 AGO2 OPA1 FASTKD2 SMAP1 RIMS2 FARSA RYR3 CHMP2A SEMA4D MRPL1 RHOG GJA1 APBA1 CAPN2 NCAN MPRIP JAKMIP3 YWHAB EIF3B DNAJB1 MPP2 PHB2 RPL23A IDE CCT3 PLCXD3 SLC39A10 SYT2 ATP2A2 DDAH1 SLC7A11 CDH2 HSPA8 RPL19 TIPE3 DLGAP4 SLC1A2 WASHC1 PLXNB1 ALDH2 ITPR2 PPFIA3 HUWE1 TIMM44 VTA1 CRIP2 DDN ANXA5 CLYBL SERPINB6 MLEC S100A13 CACNG8 CCDC93 PPA2 SNCA GALNT2 HSD17B4 SLC4A7 PC OAT UBXN1 ITGB1 GLO1 NFASC PSMA3 SRGAP2 PTN DNAJB11 PPP6C PTEN CCDC51 NAXD CARMIL2 ECI2 LIN7C CNTN3 FUS VPS52 SIRT5 MAP1LC3B CRMP1 PLPP3 PGRMC1 CAMK1D COX4I1 SNX2 UNC79 HSPA9 PPP6R3 WDFY3 AP2S1 SLC4A4 NEGR1 VPS35 SUPV3L1 C1QBP NSF DNM1 HIP1R EFNB2 SCG2 DPP6 FSCN1 PROM1 FXYD7 DYNLL1 SIPA1L1 EPRS1 TM9SF4 RIMS1 MRPL28 CANX PAK1 RPSA HOMER2 TAOK2 DSP DGKE COQ6 PPP3CA IQSEC1 CNP RPS19 LRP1B MRPS22 PRODH SRC SYAP1 RFTN2 RELL1 DLG2 NF1 BSN DYRK1A RAB31 NDUFA12 ATP2B4 BTF3L4 FUT8 CLIP1 MADD MRPL12 GPI CADM3 PAFAH1B1 GOLM2 MAPRE2 OXR1 PTPRZ1 RPS3 RPS27 ACP1 CHL1 CTTNBP2 ARSB MAP6 NDRG1 TTBK1 NAP1L1 NUDC LRRC8C ME1 HOMER1 MPP3 PPIF CDH8 UGP2 NEMF SIRT2 FASN STXBP5 TANC1 TLN1 MCU EEA1 PACS1 LETM1 RPS13 SAT2 PPP2R5E SEC11C MBOAT7 PRRC2C VPS28 DBN1 DMTN MTCL3 RNF214 CAP1 GOLPH3 SPECC1 PDXK FKBP3 TUBA1A AP3S1 IMPA1 NDUFS7 FAM81A NSFL1C CLMN CADM2 VDAC1 MAPT RPS6 SLC12A5 EPS15 PEX5L GFM1 PPP1R12A TMEM63B SLC25A3 KIAA0513 NTRK2 HNRNPU PYCR2 DHX9 MICU3 NDUFB5 COPS2 LRP1 LRRC7 YTHDF2 CDC42BPA NIPSNAP1 MICU1 MYL6 ATP5IF1 TPM3 EPB41L1 ALB DGKB ADK ARPC1A FABP3 GRIN2B RPS5 LIN7B ST13 SHTN1 AKAP9 NDUFB9 MAOA WWC1 TAOK3 USP8 SCFD2 PTK7 ADGRB1 CSNK1A1 CUL5 PDE2A VBP1 MINPP1 CNTN2 NDUFA2 CYFIP1 ANXA11 ALDOC HMGB1 ATP6V1B2 PLP1 TBC1D24 NDUFC2 COQ3 CLTA TNS3 MYL12B EHD4 ACLY SEPTIN8 PRICKLE1 BCAP31 ACOX1 GRIP1 PPP2R1A CDKL5 MTDH MAGED1 DLG1 RPL37A PSMA2 TXNDC5 RPL36 THEM4 MAT2A PGAM2 ITPR1 RDH11 PTGR2 LMNA DYNC1H1 CAPRIN1 LIN7A TFAM GRM4 COXFA4 CCDC47 RPL27 RALBP1 NDUFS3 TM9SF2 PTPN23 GRIA4 TJP1 PRXL2A PTPRJ TSLIG3A ACAT2 CFAP298 GATB PTGES2 VCAN CACNB4 PTPRF LMNB1 TJP2 CASKIN1 PRKCB SLC27A4 PSMA7 RPS24 RPL10A TRAP1 MMP17 ECHS1 GNAI1 NDUFS4 MRI1 RAB23 EPN1 AKR1A1 LSM12 GPRIN1 ERLIN2 FABP5 RABGAP1 UQCRFS1 GNB1 MYH11 OTUB1 ABHD12 NLRX1 C1QC NUCB1 PRKCG CC2D1A SLC8A3 GPD1L PCDH19 TPPP3 ECI1 BCAT1 MYL3 RABEP1 ADD2 MRPL39 CALU TBC1D13 CACNA1A KIF3A RPL30 NPLOC4 GET4 NPM1 NDUFV3 NCOR1 NBEA GUK1 EPS8 NHERF1 BCAS1 VIM SH3KBP1 SH2D3C MAN1B1 PFKL ACSL4 PSMB7 CCDC40 MAP2 KCNJ10 ITGB5 QDPR GNG3 FKBP5 ANKRD46 RMND1 ACTBL2 MTHFD1L OSBPL8 SUGT1 CSNK1G1 RAB21 MESD CRYL1 AK1 BLTP1 EML1 PRPS1 TAX1BP1 SNAP91 PTPMT1 YWHAH SLC25A46 ATP6V0A1 CADPS KLC1 TPPP FIBCD1 PRKAR2B UQCRH RRBP1 ACTR1B OMG ITGAM CADM4 ATIC PYGB EIF3M IGSF3 RPS11 PRKCA FUNDC2 EXD2 RAB11A CAMK2G KIF3B EXOC8 LINGO1 TDRKH GABBR1 SYT3 PAICS INPP1 ALDH4A1 CS ITSN1 SDHA CKAP4 PSMC5 RANBP2 MIX23 RPL28 TCP1 ADCY9 NPTX1 PPT1 GSK3A HK1 ACSS2 ANXA2 PSMD2 RLBP1 UBA2 HACL2 GPR158 NARS1 GLUD1 CUL3 UNC13A RPL24 EFR3B NPTXR STXBP5L HSPA4L CYFIP2 PIK3R4 RAB3GAP1 BANF1 P2RX7 SLC6A11 TOMM5 KCNIP3 GABRB2 HSPD1 IMMT SCRIB PDCD10 NOMO1 SYNGAP1 IDH1 MYH10 STX5 RUFY3 SGTA GNA13 GGA1 CARMIL3 SURF4 RASGRF1 VPS18 AHCYL1 ACOT7 AK4 UCHL3 GNAS LMTK3 RPL8 DNAJC5 CACNA2D2 SUCLG1 DNAJB4 MTIF2 NCLN GDI1 PSMD1 APMAP PDCD6IP CTNNB1 EMC8 ABCE1 NAP1L5 SLC25A18 VAPA RPL35 RHOC COQ9 AGAP3 KIF5B ARRB1 KALRN H1-4 HOMER3 ETFA GRIA1 SEC61B ATP5MJ TSPYL4 SEPTIN3 SLC20A2 RASAL1 TARDBP USP14 RYR2 NDUFS1 ASAH1 PPP1R9B EIF4H ACTR2 VPS13B CAMKV PTPRT ADAM22 CRAT ARHGDIA UCHL5 SLK HNRNPK MARCHF5 STIP1 SLC25A1 ATXN2L NEFL STRN TOMM34 TSFM PNPO PIP4K2B CAMK2D SYNJ1 CPNE3 GABRA1 PHF24 ATP6V1E1 MACROD1 SLC6A1 LANCL1 CDH6 PSMD12 TMEFF2 APP TACC2 SAFB NRXN3 SLC8A2 COX7B GJB6 ROBO2 STUB1 MAP4K4 WASF2 ISCU PHACTR1 ATP13A1 THSD7A WDR13 MPI TOMM20 ARPC4 MSRB2 DECR1 RGS7BP FLNB RNMT BDH1 SLC25A19 SH3GLB1 MRPS31 MARK4 DGKQ EEF1A1 TXN2 RALA RPL27A PEX1 CALB2 GNAI2 RPN1 FBXL16 SCAMP2 CHMP4B HNRNPD RBX1 ACOT13 CADPS2 NDEL1 SEPTIN9 HMGCS1 STIM1 MTARC2 NRGN ENO1 PGAM1 ATP5F1B PIN4 ISCA1 ABCB8 RPS12 CLDN11 ANP32A ACADVL NIPSNAP2 STOML2 GGPS1 SGSM2 PPP5C FEN1 SPARC LASP1 RPS29 TIAM1 MACF1 TARS3 ATP5F1A TCF25 RPL14 MLC1 WWC2 UBE2O KCNAB2 LYPLA2 MRPS9 PACSIN1 PSAT1 ELP3 SMC3 CPLX2 TENM4 NDUFA5 RPS4X WASF3 P4HB HPCA UBE2D3 PKM SPRYD4 TMEM94 AGPAT5 GRM5 PREX1 NDUFB11 RPL38 GAK PLXNA1 PSMC1 RAC1 YTHDC2 TALDO1 FAIM2 M6PR DBNL OLFM1 NIT2 DNAJC6 STMN3 HEXB DDAH2 DNAJC3 RALGAPA1 GRM7 MAOB MMGT1 RPTOR PRKAR1A NAP1L4 ZFYVE1 PSMC3 PSMD11 MVP THOP1 GANAB XPNPEP1 L2HGDH SHANK3 DYNC1I1 NAE1 TNR YES1 ACTC1 ATRN DTNA FSD1 CPD AKAP5 MANF SLC16A1 LRRC59 TSPAN6 SOD1 STK32C LXN TMEM109 PSMB1 KCND2 GART UQCR10 EIF4G1 MIMS1 GRIA3 WASF1 SLC8A1 GNAQ RAB39B DLGAP2 PRRT2 WBP2 ISLR2 UBE2I RPS9 CORO1A ACP2 PLEC GAS7 MINK1 RPL13 NXPH1 RPS6KA1 GPAT4 CNOT3 SERAC1 CYCS CLIC4 RPN2 RFC1 HYCC2 ITPA AK2 ZNF365 LNPEP TKT DYNLL2 GRM3 NEBL VPS11 KLC2 STX18 HNMT PSMB4 CAMK2A HSPE1 PCYOX1 NONO CROCC RAP1GAP EHD3 CCDC6 MRPL52 SH3GL1 LMNB2 NDUFS8 ABR ATP1A3 ERP29 DMXL2 KIFAP3 NEO1 HNRNPA0 ALDOA PRICKLE2 TMEM201 MSN SURF1 PLA2G7 PGM2L1 TUB MAP7D2 SEMA6D MYO1C STX12 KCNN2 TTYH3 TWF2 ATP5PO EBAG9 EXOC2 GNPAT NECTIN1 MT-ATP8 NRCAM SVIP RAPGEF4 AKR7A2 DDX1 RAB11FIP5 GET3 SYT1 CPT2 ZDHHC8 MMUT DNTTIP2 GCLM DBI DOCK4 GSPT1 NLGN3 SYN3 MAPK10 ARHGAP26 ACAT1 NTRK3 PIP4K2C SPTAN1 STX16 GPS1 SCCPDH TBCA CHP1 SPOCK2 SEPTIN5 PLPPR4 ACAD9 WDR48 SEC31A CACNB2 EIF4B HYOU1 CYB5A PSMA4 SYT12 TLN2 UBA5 HACL1 MAP2K4 PGK1 PRKAR1B DLG4 STK24 TENM2 DIP2A PHGDH PGM1 PRDX6 CCDC177 PPP3R1 RAB8B HSD17B11 LRRC8A DLST COPS3 SPHKAP PLXNA3 UBE2L3 FARSB TAGLN3 BCKDK CROT SNTA1 DMWD TIPRL PNPT1 PAFAH1B2 NOS1 VSNL1 UQCRB MRRF RTN4 PTMS SET GNA12 GNG13 PCCB DHX36 KTN1 ANXA7 ARHGEF12 H1-0 ARVCF FMR1 ATP5PD SEPTIN7 PSMD8 ARHGAP5 PTPRM CALB1 ATP5F1C PFDN5 EXOG STT3B SPAG9 ACTB KATNAL1 SLC25A22 TOMM70 PPA1 CAND1 KDSR LGI1 GPT2 DTYMK AP2M1 ALS2 ATP9A ATG3 NDRG2 DNAJA2 ELFN2 ZMPSTE24 CARS1 MAP7D1 MAP3K7 UVRAG PDIA6 PAG1 WARS1 CACNA2D1 VCP ASPSCR1 GAP43 CFL2 SMPD3 BCAP29 MAST3 ARHGAP32 EIF3A CDH12 LRFN5 ARFGAP1 TMCO1 KHDRBS1 TPM1 L1CAM PUM1 WDR82 UBE2N SDCBP ITGAV CRYZ ICAM5 INA VPS29 MTMR2 RPL7 CORO1B SCAMP1 STIM2 SYNE2 LRRC57 CNNM3 ACTN1 PLCB3 HADH KIRREL3 NCAM2 SOD2 WFS1 COPE TMOD2 SNF8 ERC1 AGPAT3 SEC23IP RPS14 CASK WDR7 SPCS2 PPME1 EIF3I FMNL1 GRIPAP1 GAPVD1 NAXE SH3PXD2A AKR1B1 PLD2 PGRMC2 PLXNA4 PAM16 PFKM PLPPR2 TRIP12 VCL RDX INPP4A SLMAP SORT1 TNIK TENM3 DLG3 ACSS1 EIF5A CCDC127 APPL1 TRPV2 SND1 RPL18 HSP90AB1 ENO2 DLD PRKACA FKBP15 PPP2R2A ATP6V1C1 RAP1B PIP5K1C CAPZB SRGAP3 GMPS PPID PLXNB2 PTPRG RANBP9 KSR1 CLTC KCNJ3 UBE3B TTC1 DPYSL2 SNX6 ALDH1A1 CFL1 ALG2 GRID1 RPL4 PSD3 HSD11B1 FYN STARD7 TOLLIP TTC9 CPLX1 ACSL3 SYNE1 IDH3A TAOK1 MIA3 NDUFA7 MYH14 BPNT2 ACADL CTNNA2 BCS1L CMAS CETN2 CX3CL1 SHISA6 DNAJB6 NPR2 MCCC1 TRIM3 PARP1 CPNE6 CEMIP2 BAIAP2 GRHPR SV2C IPO9 UQCRC2 TWF1 RPL3 PTK2B NF2 PRDX1 DMD ZC2HC1A PRDX3 SEC22B RNF185 PTPN11 EHD1 VPS45 RPS15 NUCKS1 CAMK2B ZSWIM8 FKBP1A IDI1 VPS53 FNBP1 RPS18 ALDH1B1 TMX2 SNX27 FBXO41 DGKZ ATL2 UPF1 SDF2L1 KARS1 SDC4 CHMP1A ATL3 FLII MPP1 AP1B1 PPFIA2 CUL1 ACSBG1 RPL6 ACSL1 AHCYL2 AP3B2 PEA15 THNSL1 GABARAPL2 DDB1 HSP90B1 CMIP INF2 PPP2CB KIF21B NDUFA9 SLC43A2 MAGI2 TBC1D10B GOT2 TMEM35A PCMT1 TENM1 EEF1B2 GABRA5 FGFR1 MDH1 PFDN2 CLIP2 PRKCSH ABCF3 NCDN ATP6V1G1 ARFGEF2 ATP1B3 PSMD3 DYNC1LI1 TMEM11 TNFRSF21 SNX14 CCT7 MBP RPL11 SCAMP3 SDSL GDI2 SLC25A5 AP1M1 MAP1S SGIP1 CAPNS1 NT5C2 ALDH5A1 SLC2A1 RPS25 YWHAE NUMBL ATP6V0D1 DOCK10 EXOC3 EEF2 LRP4 BCR GSK3B RPL10 RABGEF1 PALMD PNPLA8 MOG ATP5PB OCRL RPL23 COX6C PPIB EXOC7 HDLBP ATP5PF SV2A ATP1A4 HNRNPC WDR1 APC H1-2 MDH2 SLC25A12 GRIN1 RAB11B TRAPPC6B TMEM214 BPHL FKBP1B CORO1C FAM162A SYNPO LIMD2 OLA1 MTHFD1 MYSM1 EMC6 SCN4B IARS2 MOBP GMFB NDUFS6 RPS10 MAP4 ATP1B1 ACSL5 BASP1 EPHA4 GNAO1 SAMD14 RPL32 NRBP1 RPL31 ATAD1 MYDGF DNAJB2 ARHGAP17 ABHD6 PSMB2 VAMP2 ARPC5 OGDH FKBP8 TRIM2 ABCB7 ABL2 DCTN3 PFN2 PYGM RPL26 TUBGCP3 EIF2A CYRIB RPS23 ATP5ME EEF1G CCNY THY1 POR HSBP1 DAB2IP RAB6B MTX1 PACSIN3 ABLIM2 AQP4 NCAM1 PRMT5 ACTG1 HTRA1 ATP6V1A LDHB CYTH1 JAKMIP1 TUBB2A RHOB STX17 CNTNAP1 SLC25A25 NACA NRP1 LUZP1 CISD2 SYNPR ME3 SNX4 STMN1 PPP1R21 ACTR10 LONP1 EPN2 CSNK2B ESD RANBP1 AMPH CBR3 HSPA4 FAM3C SBDS GABBR2 STX1B GFER PHYHIP EIF4G3 IQSEC3 RAB14 CSNK1G3 FLOT2 RAB34 ARPC2 MRAS RTN1 TARS1 FAM120A ACTR3B H2AC12 PIN1 SFPQ VLDLR NCKAP1 ANKFY1 ANK2 ITGA6 PPIA DAAM1 DNM2 COA7 CSTB JPH3 TMEFF1 PIP4P2 NAAA CAPZA2 NCEH1 SNAP25 FAM131B SERBP1 SLC25A11 CAT ALCAM PRKAR2A NDUFAF2 GCC2 SLIRP RAN MECP2 CDC37 ATP5MG RIDA RAB5C PANX2 SLC30A3 RPL39 PTP4A2 GDPD5 RPLP2 LMAN1 RPL18A ECSIT MCUR1 SPRED1 SUCO WDR37 GAD1 MAP2K2 PRKCD GNAL HDHD2 UFL1 PDPR GGCT SCN8A GOLGA3 EGFR DLGAP1 STRN3 ATP6V1H STMN2 MYO18A KCNQ3 PHB1 CIT DAG1 KCTD12 CD34 DCUN1D1 CNTNAP2 ADH5 ZER1 SCP2 CERS6 RHOT1 TMX4 PGP ARHGAP35 AMOT UBXN6 NDUFA6 CUL2 STXBP1 TOMM40L HSPH1 HEPACAM GPC5 CLASP2 EXOC1 LNPK ARPIN CHCHD6 PISD UQCRQ PURG HSPA12A PPP1CA CPOX EIF3H ARPC3 SPTBN1 PSMA6 PPM1E RAB3B PTPN2 SPRED2 EPM2AIP1 RTN3 PGLS PLXNC1 OXCT1 ANO8 CPT1C MYO6 ACO1 SUCLA2 SEMA4A NDUFAF4 CLUH MTX2 GPHN TUBGCP2 SPTB PALM DCLK1 MARK2 LZTS1 PDIA4 SEMA6B MRPL53 SYNJ2BP PDIA3 COTL1 LZTFL1 IGSF8 FER TCEA1 COX5B SLC1A3 STRIP2 RPL34 TUFM RPS28 HPCAL4 NDUFB4 DNAJB5 ACTR3 AGFG1 NME1 PDAP1 PITPNA CALR SERPINH1 LDHA SEL1L EPHA5 KIF5A VDAC2 ERC2 AFG3L2 ASS1 ATP1B2 OMP NAPG TSN FHL1 PHYHIPL ILDR2 PYCR3 NDUFA10 WASHC4 CRYAB HNRNPA3 TIGAR PDCD5 HSPA5 NDUFV1 ATP1A1 CAP2 CMPK1 NAPB RPH3A CSNK2A2 RPL13A HEATR5B ATP6V1D ALDH18A1 FH YARS1 NLGN1 USP15 DSTN PCK2 PDHX YKT6 IDH3G RELN PGAM5 DOCK7 CHRM1 DNAJC11 MCCC2 MFN2 CNN3 SLC32A1 EEF1D STK39 KIF5C ATP2C1 MAP1A TCEAL5 RHOF DAP3 CD47 TUBB RPS8 NRP2 CLSTN1 PTPRS HADHA USO1 INSR SLC4A10 RPL29 HMGCL ECH1 CYP46A1 LRRTM2 NAV1 AIFM1 OSBPL1A MATR3 LAMP1 DTNB ITPKA PSME2 TPI1 CCT2 PPP6R2 OLFM2 IL1RAPL1 MARCKS NALCN NDUFS2 KCTD4 SDHB NDUFB8 RGS7 ATP8A1 HPRT1 MARK3 GABRG2 CORO2B ASRGL1 TTN HNRNPM FN3KRP AP2A1 TRAPPC12 DCTN2 ARHGEF7 SNX3 UBAP2L CSPG5 PITPNM1 DST BIN1 HMOX2 LACTB ADSS1 ENSA CHORDC1 EFHD2 RPS3A DTD1 NPTN SCRN1 TMEM65 EZR DPYSL3 SMPDL3B CTTN YWHAG PIK3CB VPS26A AP1G1 TUBA4A KIF21A NAV3 TPT1 CLCN6 GDAP1 KGD4 CDC50A SNX13 SORCS2 ATP6V1F ADAM10 GABRD ATP2B2 SNX5 HSPA2 LANCL2 SACS RPL12 MAPRE1 GSN CDH13 IDH2 UBA1 PALM2AKAP2 EPB41L2 MAPK3 SBF1 CPE SCN1B PPM1A PRDX5 EXOC4 GRID2IP TF LAP3 RPS7 PCCA PNKD NLGN2 FIS1 DLAT CSNK2A1 CDC42BPB CD9 EPB41L3 SCFD1 CTNND2 PIK3R1 AP3M2 CBS BZW1 PLGRKT SORBS1 DCPH1 NECAP1 TSLIG3B ETFB MRPL38 PRKACB SNRK WASL CHMP6 ZWINT TBC1D9B B3GALT6 UQCRC1 PRKG2 PLAA PRDX4 STAU1 HOOK3 GIT1 CAMSAP3 RAPGEF2 TECR COX15 FRY ZDHHC17 USP9X PREX2 UGGT1 ZC3H15 PDP1 PPP1R14A UEVLD WNK2 KHSRP HSD17B12 PFDN6 COMMD8 GABRB1 TUSC2 DYNC1LI2 PPIL1 FRMD5 GRIA2 CYB5R3 MON1B CKAP5 MTMR1 SPECC1L SSR3 SRCIN1 CDK5 TXNDC12 MAPRE3 AGAP2 VAPB NDUFV2 VPS13A KIF2A PLS3 IQGAP2 MTMR12 B4GAT1 NRIP2 ARPC5L BRAF YWHAZ SLC7A14 COX7A2L GRIN2A HINT2 UCHL1 SCAI GABARAPL1 UBE2V2 SYNCRIP SLC4A1 SLC30A9 SCRN3 HSP90AA1 SIRPA ROBO1 GDAP1L1 ATL1 LRFN2 OGFRL1 OPA3 GSTK1 FAM171B MTCH2 NTNG1 EPB41 NAA10 DPYSL5 APOE ASPA SEPTIN11 SCN2A PEBP1 CYTH2 PCLO GNG12 TMCC2 TRIO KCNB2 GLUL TPP2 ACSF2 OGT SDF2 UBE2J1 NEFM PSMD14 FMN2 ACSL6 EDF1 PABPC1 EIF2B5 IARS1 TPD52 SLC25A4 PPP1R12B FAHD1 EMC1 PURB DOCK9 PURA MAP1B KIT MANEAL CACNB1 GRID2 PPP4R4 DNM1L PHKB HNRNPA2B1 ANKS1B AP3D1 CUX1 LMTK2 FKBP4 VPS51 ASPH NTNG2 COX7A2 TMED10 ANK1 SPTA1 EML6 RABGAP1L PCP4 PPP1R16B IQSEC2 RTRAF OCIAD2 CHCHD3 AP2B1 CTNND1 ROCK2 SHISA9 RPL35A ERP44 RBMX RAB18 SHANK1 HSD17B10 UBXN4 AKR1E2 RO60 SWAP70 TTLL11 CELF2 SEC14L2 MYO5A PREB CLCN3 KIF1A DHRS4 TAF5 SMIM12 SKP1 CCDC88A CKB HADHB VPS37A CA4 NDUFA8 HGS MRPL58 RTTN ABAT DNAJB14
Column: aax5783_Table_S1A_to_S1C.xlsx-Table_S1A-Unnamed_27
Caption: Table S1A

Paper: PMC7030922 (part 1 of 3)
